Paper: PMC3905027
Gene lists read by software from the paper's tables and supplementary files (Rummagene). Names were converted to human gene symbols, whatever the organism studied; row order is not kept.

Column: pone.0087489.pdf-0-Gene_symbol
Genes (13): MMP1, MMP10, MMP11, MMP12, MMP13, MMP14, MMP15, MMP16, MMP2, MMP3, MMP7, MMP8, MMP9
